Source: Rummagene, which extracts columns of genes from supplementary tables. Genes are given as human symbols even where the study used another organism, and not in the table's order.

Genes (86): FCHSD2, DFFB, DUSP1, DUSP5, ABL2, ERC1, ARHGEF6, DNAJA1, BMPR2, TSC1, TNF, NFKBIA, MT1F, IL7, GNG13, PIK3CA, TRAF2, SLA, TNFRSF10D, SH2D2A, DUSP2, ELMO1, CDKN1A, STAT3, TLR4, GNB3, IL2RB, SOCS1, HSPA1A, PIK3R3, CSF2RB, TEC, TRIB3, RAD50, CNTF, MAP3K14, PIK3CB, TSPOAP1, STAT1, SOCS3, GNL3L, JUN, HSP90AA1, HCK, FYN, ING4, BIRC3, RPTOR, PPP3CA, NLK, ISG15, SH3TC1, FZD2, HSPA8, PRKCQ, LTA, RPS6KA2, ABI1, FOS, NRP2, PRMT3, WNT11, ARHGAP26, CD80, MT1G, CCL4L2, H2AC8, H2BC11, H4C11, SPHK2, IL21R, NCK2, NCF2, SPATA13, HSPA1B, ARHGAP33, NOS3, NFATC2, MT2A, DNAJB1, PPP3CC, NFATC1, AKT1S1, H4C14, LY96, IL10
Column: oncotarget-11-4527-s003.docx-0-Gene_ID

Genes (88): GNB3, CDKN1A, TLR4, MT1G, PRKCQ, FOS, PPP3CA, TRAF2, TNFRSF10D, NRP2, ELMO1, BIRC3, SH3TC1, RPS6KA2, H2BC11, ING4, HSPA1B, H4C14, FZD2, ARHGAP33, H4C11, RAD50, DFFB, DNAJB1, IL21R, PIK3R3, TNF, GNG13, WNT11, SLA, ARHGAP26, PIK3CB, IL7, LTA, CNTF, NCF2, IL10, BMPR2, SOCS1, GNL3L, IL2RB, TEC, RPTOR, CCL4L2, PPP3CC, STAT3, H2AC19, MAP3K14, SPHK2, JUN, DUSP2, SOCS3, NLK, H2AC8, ABL2, ISG15, ABI1, PIK3CA, TSC1, HCK, LY96, HSPA1A, AKT1S1, TSPOAP1, MT2A, NFKBIA, MT1F, DUSP1, SH2D2A, TRIB3, DUSP5, H2AC18, SPATA13, FCHSD2, STAT1, ARHGEF6, NOS3, CD80, NFATC1, PRMT3, NCK2, NFATC2, ERC1, HSP90AA1, FYN, HSPA8, DNAJA1, CSF2RB
Column: oncotarget-11-4527-s003.docx-0-Gene_name

Paper: PMC7721612
